Source: Rummagene, which extracts columns of genes from supplementary tables. Genes are given as human symbols even where the study used another organism, and not in the table's order.

Genes (335): ABCC8 ABLIM3 ACAT1 ACSL4 ADAM11 ADAP1 ADCY8 ADD3 ADGRB3 ADHFE1 ADRA1D AGT AIFM3 AJAP1 AKAP19 AKAP5 AKAP7 ALCAM ALDH1L1 ALDOC ANKDD1A ANKRD13D APC2 APOE ARFGEF1 ARGLU1 ARHGAP20 ARHGEF3 ARL3 ASAH1 ASIC1 ASTN1 ATP1A2 ATP1B2 ATP2B3 B3GALNT1 B9D1 BCAN BEND6 BEX1 BID BRINP2 C1QTNF4 C1orf216 CALB1 CALM1 CALM3 CALY CAMK2A CAMK2B CAMK2G CAMK4 CAMKK2 CAMKV CARMIL1 CCDC191 CCDC28B CDS1 CHRM3 CLASP2 CLTA CNDP2 CNR1 COPS7A CPLX1 CPLX2 CPNE6 CPNE8 CRACDL CRYM CRYZL1 CSAD CSDC2 CTNNA2 CXCL14 CYP46A1 DCDC2 DCLK1 DGAT2 DGKE DIPK1A DLG3 DLK2 DNM1 DOCK10 DOCK9 DOK6 DPF1 DRC11 DSEL DTNB DYNC1I1 DZIP1 ECE2 EEA1 EGFR EIF4E3 ELMOD1 ELOVL4 ENOPH1 EPHA4 ESYT3 EWSR1 EXTL1 FAAH FABP3 FAIM2 FAM107A FAM110B FAM168A FGF13 FILIP1 FKTN FN3K FRA10AC1 FRY GABBR1 GABRG2 GALNT18 GAS7 GATM GDA GDAP1 GJB6 GLRA2 GLS GLS2 GNAL GPATCH4 GPD2 GPLD1 GPM6A GPM6B GPR176 GPR37 GRAMD1C GRB14 GRIA1 GRIA2 GRIA4 GRID1 GRM1 GRM3 HGSNAT HPCA HPCAL4 IBTK ICA1 IGFBP5 ITFG1 ITGB4 ITPA ITSN2 JAKMIP1 JPH3 KCNC1 KCNH4 KCNIP2 KCNJ6 KCTD1 KIF16B KIFC2 KIZ LENG8 LGALS8 LGI1 LGI4 LIN7B LMO3 LMO7 LPIN2 LRFN5 LRRC23 MAP4 MAP7 MAPT MAST1 MBP MDGA2 MINDY3 MINK1 MLC1 MMP17 MMP24 MOXD1 MRAP2 MTSS1 MTUS2 MYCBP2 NAAA NCALD NCDN NCOA1 NDRG1 NDRG2 NDUFB9 NEFL NELL1 NPTN NPTX1 NPY5R NR3C2 NRGN NRSN1 NRSN2 NRXN1 NRXN2 NT5E NTM NTRK2 OLFM1 P4HTM PAMR1 PAQR6 PCDH20 PCLO PDE2A PDIA6 PFKM PGBD5 PGM2L1 PHYHIP PIK3IP1 PITPNM1 PKD1 PKIB PLEKHB1 PLXNA2 PLXNA3 PLXNC1 PNCK PNKD PPP1R14C PPP1R26 PRKCB PRLR PRNP PRRT1 PTPRD RAB11FIP4 RAB3A RALGPS2 RALYL RAP1GAP2 RAPGEF5 RAPGEFL1 RASA3 RASD2 RASGEF1A RBFOX1 RBKS RBM24 RBM5 RERG RETREG1 RHOV RIMKLA RIOX2 RIT2 RTN1 RTN3 RTN4 RUNX1T1 SCAF1 SCG5 SCN2A SCN3B SCN4B SCN8A SEC14L2 SEMA4D SEMA6D SERINC1 SERPINI1 SETD3 SEZ6L2 SH3BGR SH3BP5 SHANK2 SHTN1 SLC12A5 SLC15A2 SLC22A17 SLC24A3 SLC35F2 SLC4A3 SLC4A4 SLC9A6 SLCO1A2 SLCO1C1 SNAP25 SNCA SNCB SNRPN SORL1 SPEG SPOCK2 SPRYD4 SRPK2 SSTR2 STMN2 STX7 SULT1A1 SYBU SYT17 SYT4 SYT6 TGFB2 TLCD1 TMCC3 TMEM132E TMEM268 TMEM38A TMEM80 TNIK TRAF3 TRIL TRIM14 TRPC1 TRPM3 TSLIG3C TSPAN7 TTLL7 TUBA8 TUBB2A UNC5C VAMP2 VGLL4 WDR47 WSB1 WSB2 YWHAE ZBTB20 ZCCHC12 ZDHHC23
Column: 42003_2018_277_MOESM14_ESM.xlsx-HD_hiM-Gene
Caption: Supplementary Data 12

Genes (75): ABCA2 ABHD6 ABI1 AKAP19 APOE AQP4 ARFGEF1 ASAH1 ATP2B3 B3GALNT1 CAMK4 CLASP2 CLCN4 CMTM5 CPEB1 CXCL14 DCDC2 DOCK10 EEA1 EGFR EIF4E3 EPB41L3 ETV1 FRA10AC1 FRY GABRG2 GAS7 GDAP1 GLS GPD2 GPR155 GPR37 GRB14 GUCY1B1 ITFG1 KCNAB1 KCTD4 LARP6 LGALS8 LIMCH1 MBP MEF2C MINDY3 NCAM1 NCAM2 NCOA1 NDRG2 NPTN NRXN1 NUDT4 PDIA6 PHYHIP PLAAT3 PLCXD2 PPP1R3C PRKCB PRNP PTPRD RUNX1T1 RYR2 SCG3 SEMA4D SERINC5 SHANK2 SLC22A3 SLC25A23 SLCO1A2 SMARCA2 SNAP25 SNRPN STX7 TMCC3 TPST2 UNC5C WSB1
Column: 42003_2018_277_MOESM14_ESM.xlsx-MDD_hiM-Gene
Caption: Supplementary Data 12

Genes (350): ABCA2 ABCC8 ABHD12 ABHD6 ABHD8 ABI1 ACAT1 ACOT4 ACOT7 ACSBG1 ACSL4 ADAP1 ADCY8 ADD3 ADGRB3 ADHFE1 ADORA1 AGAP3 AJAP1 AKAP5 AKAP7 AKIP1 ALCAM ALDH1L1 ALDOC ANKDD1A ANKRD13D ANKRD6 AQP4 ARGLU1 ARL3 ARPC2 ASAH1 ASIC2 ASTN1 ATP1B1 ATP2A2 ATP2B3 ATP6AP1 B3GALNT1 BBS1 BCAN BEND6 BEX1 BHLHE22 BID C8orf34 CABCOCO1 CACNA1A CACNA1B CALB1 CALM1 CALM2 CALM3 CALY CAMK2A CAMK2B CAMK2G CAMK4 CAMKK2 CAMTA2 CARMIL1 CCDC191 CDS1 CHN1 CHRM3 CLASP2 CLCN4 CLMP CLTA CMTM5 CNDP2 CNR1 COA7 COPS7A CPLX2 CPNE6 CRYM CRYZL1 CSAD CSDC2 CTNNA2 CTXN1 CYCS DAPK1 DCDC2 DCLK1 DEGS1 DIPK1A DLG3 DLK2 DNAH2 DOCK10 DOCK9 DOK6 DSEL DYNC1I1 DZIP1 ECE2 EEPD1 EGFR EIF4E3 ELOVL4 ENOPH1 EPB41L3 EPHA4 EPHA5 ESYT3 ETFRF1 ETV1 FAAH FABP3 FAM107A FAM168A FAM81A FGF13 FKTN FRY FXYD6 GABBR1 GABRA5 GABRG2 GALNT14 GALNT18 GAS7 GATM GBE1 GDA GDAP1 GLS GNAL GPD2 GPLD1 GPM6A GPM6B GPR155 GPR176 GPR37 GPR37L1 GPRASP1 GRB14 GRIA1 GRIA2 GRIA4 GRM1 GRM4 GUCY1B1 HGSNAT HPCA HPCAL4 IBTK ICA1 IDUA IGFBP5 ITFG1 ITGB4 ITM2C ITPA ITPR1 ITSN2 JAKMIP1 KALRN KCNAB1 KCNH4 KCNJ6 KCNN2 KCTD4 KIFAP3 KIFC2 KIFC3 KIZ KLHL32 LARP6 LGALS8 LIMCH1 LIN7B LMO3 LMO7 LNX1 LPIN2 LRRC49 MAOB MAP4 MAPT MBP MDGA2 MEF2C MGAT5B MGST3 MINDY3 MMP24 MOXD1 MRPL48 MTSS1 MYCBP2 NAAA NAP1L2 NCALD NCAM1 NCAM2 NCDN NCOA1 NDRG1 NDRG2 NDUFB9 NEFL NELL1 NMB NMRK1 NPTN NPY1R NR3C2 NRSN1 NRXN1 NTF3 NTM NTRK2 NUDT4 NXPH1 OLFM1 OSBP2 OXCT1 PAQR6 PCDH20 PCLO PCSK5 PDIA6 PFKFB2 PFKM PGM2L1 PIK3IP1 PIP5K1B PITPNM1 PITPNM2 PKD1 PKIB PLCD3 PLCXD2 PLEKHB1 PLPPR4 PLXNC1 PNCK PON2 PPP1R26 PRKCB PRLR PRNP PRODH PTPRD RAB3A RAB40B RALYL RAP1GAP2 RAPGEF5 RASA3 RBFOX1 RBKS RBM5 RERG RETREG1 REV3L RFT1 RIMKLA RIOX2 RIT2 RNF19A RNF207 ROGDI RRAGB RSPH10B RTN1 RTN3 RTN4 RUNX1T1 RYR2 SCG3 SCG5 SCN2A SCN3B SCN8A SEC14L2 SEMA4D SEMA6B SEMA6D SERINC1 SERPINI1 SEZ6L2 SFXN5 SH3BGR SH3BP5 SHANK2 SIN3B SLC12A5 SLC15A2 SLC1A3 SLC22A17 SLC24A3 SLC35F2 SLC48A1 SLC4A3 SLC4A4 SLC6A1 SLC6A6 SLC9A6 SMARCA2 SMTN SNAP25 SNCA SNCB SNRPN SNX14 SOD1 SORL1 SPARCL1 SPEG SPRYD4 SPTSSB SRPK2 SSTR2 STIM2 STMN2 STX7 SUB1 SULT1A1 SYNPR SYT17 TACC2 TBKBP1 TCEAL1 TLCD1 TMEM14A TPST2 TRIM14 TRPC1 TRPM3 TSPAN7 TSPYL1 TTLL3 TTLL7 TUBB2A UNC5C VGLL4 WASF1 WDR47 WDSUB1 WSB1 WSB2 YWHAE ZBTB20 ZNF385B
Column: 42003_2018_277_MOESM14_ESM.xlsx-PD_hiM-Gene
Caption: Supplementary Data 12

Genes (356): ABCA2 ABHD6 ABHD8 ACOT7 ACSBG1 ACSL1 ACSL4 ADAM11 ADCY8 ADD3 ADGRB2 ADGRB3 ADHFE1 ADORA1 AGAP3 AGT AIFM3 AKAP19 AKAP5 AKIP1 ALDH1L1 ALDH2 ALDOC ANKDD1A ANKRD13D ANKRD6 APOE AQP4 ARGLU1 ARHGAP20 ARHGEF28 ASAH1 ASTN1 ATP1A1 ATP1A2 ATP1B1 ATP1B2 ATP2A2 ATP6AP1 B3GALNT1 B9D1 BCAN BEND6 BEX1 BHLHE22 BID BMERB1 BRINP2 C1QTNF4 C8orf34 CACNA1A CACNA1B CALB1 CALM1 CALM3 CALY CAMK2A CAMK2B CAMK2G CAMK4 CAMKK2 CAMKV CARTPT CDS1 CHRM3 CIPC CLASP2 CLCN4 CMTM5 CNR1 COA7 CPLX1 CPLX2 CPNE6 CPNE8 CRACDL CRTAC1 CRYM CRYZL1 CSAD CTNNA2 CTXN1 CXCL14 CYCS DAPK1 DCLK1 DEGS1 DGKE DIPK1A DLG3 DNM1 DOCK9 DOK6 DRC11 DSEL DYNC1I1 DZIP1 EEA1 EFNB3 EGFR EIF4E3 ELMOD1 EPB41L3 EPHA4 EPHA5 ETV1 FABP3 FAIM2 FAM107A FAM110B FAM168A FAM81A FGF13 FGF9 FILIP1 FN3K FRA10AC1 FRY FTH1 FXYD6 FXYD7 GABRA5 GABRG2 GALNT14 GAS7 GATM GDA GDAP1 GEMIN8 GLRA2 GLS GLS2 GNAL GPATCH4 GPD2 GPLD1 GPM6A GPR155 GPR176 GPR37 GPR37L1 GRAMD1C GRIA1 GRIA2 GRIA4 GRM1 GRM3 GRM4 GUCY1B1 GUK1 HERC3 HPCA HPCAL4 ICA1 IGFBP5 IGSF11 ITFG1 ITGB4 ITM2C ITPR1 ITSN2 JPH3 KALRN KCNAB1 KCNC1 KCNH4 KCNIP2 KCNJ6 KCTD1 KCTD4 KIFAP3 KIFC2 KIRREL3 KIZ KLHL32 LARGE1 LARP6 LGALS8 LGI1 LGI4 LIMCH1 LIN7B LMO3 LMO7 LNX1 MAGEE1 MAL2 MAOB MAP1A MAP4 MAP7 MAPT MAST1 MBP MEF2C MGAT5B MGST3 MINDY3 MLC1 MMP17 MMP24 MOXD1 MRAP2 MRPL48 MTSS1 MTUS2 MYCBP2 NCALD NCAM1 NCAM2 NDRG1 NDRG2 NDUFB9 NEFL NELL1 NKIRAS1 NMB NPTN NPTX1 NPY1R NPY5R NR3C2 NRGN NRSN1 NRXN1 NRXN2 NT5E NTRK2 NXPH1 OLFM1 OXCT1 PAQR6 PCDH20 PCLO PDE2A PDIA6 PFKFB2 PGM2L1 PHYHIP PI16 PIK3IP1 PIP5K1B PKD1 PKIB PLAAT3 PLCD3 PLCXD2 PLEKHB1 PLPPR4 PLXNA2 PLXNA3 PLXNC1 PNCK PON2 PPP1R13B PPP1R14C PPP1R3C PRKCB PRNP PRODH PTPRD RAB11FIP4 RAB27B RAB3A RAB40B RAP1GAP2 RAPGEF5 RAPGEFL1 RASD2 RASGEF1A RBM24 RBM5 RBP4 RERG RETREG1 REV3L RIMKLA RIT2 RRAGB RTN1 RTN3 RTN4 RUNX1T1 RYR2 S100B SCG3 SCG5 SCN2A SCN3B SCN4B SCN8A SEMA6B SEMA6D SERINC5 SERPINI1 SEZ6L2 SFXN5 SH3BP5 SLC12A5 SLC15A2 SLC1A3 SLC22A17 SLC25A18 SLC32A1 SLC35F2 SLC48A1 SLC4A4 SLC6A1 SLC6A6 SLCO1A2 SLCO1C1 SMARCA2 SNAP25 SNCA SNRPN SNX14 SORL1 SPARCL1 SPOCK2 SRPK2 SSTR2 ST3GAL5 STIM2 STMN2 STMN3 SUB1 SYNPR SYT17 SYT4 SYT6 TACC2 TAMM41 TGFA TGFB2 THRA TMCC3 TMEM132E TMEM14A TMEM59L TNIK TRAF3 TRIM14 TRPC1 TRPM3 TSPAN7 TUBB2A UNC5C VAMP2 VGLL4 WDSUB1 WSB1 WSB2 YWHAE ZBTB20 ZCCHC12 ZNF385B
Column: 42003_2018_277_MOESM14_ESM.xlsx-SCZ_hiM-Gene
Caption: Supplementary Data 12

Genes (84): ABHD12 ABI1 ACSL4 ADAM11 ADCY8 ADGRB2 ADRA1D AGAP3 ALDH1L1 ALDH2 ANKRD6 ARHGAP20 ASIC1 ASTN1 B3GALNT1 C1QTNF4 CACNA1A CLTA CRYM CTXN1 CYCS DOCK10 ENOPH1 EPHA4 FAAH FAM81A FKTN FRY GARNL3 GLRA2 GNAL GPATCH4 GSTM1 IGSF11 KIFAP3 KLHL32 LMO7 MAP4 MOXD1 NAP1L2 NCAM1 NCOA1 NDRG2 NDUFA12 OSBP2 PIK3IP1 PIP5K1B PKD1 PORCN PPP1R14C PPP1R26 PTPRD RAB3A RASA3 RBP4 RIMKLA RIOX2 ROGDI RRAGB RTN3 RTN4 RUNX1T1 SCN2A SCN4B SEMA6D SHANK2 SIN3B SLC6A1 SMTN SPTSSB SRPK2 STIM2 SUB1 SYT17 TGFA TMEM14A TMEM268 TMEM80 TNR TRERF1 TRPC1 TUBA8 WASF1 ZBTB4
Column: 42003_2018_277_MOESM7_ESM.xlsx-ASD_Bioset_5-GSE28475
Caption: Supplementary Data 5

Genes (78): ABL1 ADAMTS9 ALKBH4 ASAP1 ASL BLOC1S6 CASP6 CBFB CBLL1 CCDC91 CDCA7 CDH23 CDKN2C CENPM CISD2 CIT CRB3 EFS FBXL12 FNTB FZD8 GINS4 GLMP IPO5 JADE1 KCNK10 KIAA0319L KIF20A L3MBTL3 LIMK1 LIMS1 MLEC MYOF NAB1 NEDD9 NUF2 NUP155 PCBP4 PCGF2 PDK3 PIDD1 PMEPA1 POLB PPHLN1 PPP4R2 PRPF38B PTPRF RAB27A RBMS1 RIF1 RMND5B RUFY1 SCLT1 SHC1 SLC39A1 SLC7A6 SLC7A8 SMAD1 SMAD2 SNRPB SREK1IP1 SYNCRIP TCOF1 TGM2 THBD TIGD5 TOR1AIP2 TP53 TRMT10A TSPO TTC9C TTYH1 TUBB6 UBE2D3 UBE2G1 WDR36 XPO1 ZNF367
Column: 42003_2018_277_MOESM7_ESM.xlsx-ASD_Bioset_5-Unnamed_6
Caption: Supplementary Data 5

Genes (11): ABLIM3 ADHFE1 ALDOC ATP1B1 CPNE6 FAM107A KCNAB1 NDRG2 NR3C2 NTM RAP1GAP
Column: 42003_2018_277_MOESM7_ESM.xlsx-ASD_Bioset_6-GSE28521
Caption: Supplementary Data 5

Genes (64): ACOT4 ACOT7 ACSBG1 ADGRB3 APOE ATP1A1 ATP1B1 ATP2A2 ATP2B3 BCAN BEND6 CALY CAMK2G CARTPT CHN1 CPLX1 CRYM DCLK1 DNM1 DRC11 DYNC1I1 EPB41L3 FABP3 FAM81A FGF9 GABRG2 GLS GLS2 GPATCH4 ICA1 IGFBP5 ITPR1 KCNAB1 KIFAP3 LIN7B LRFN5 MAGEE1 MAP4 MOXD1 MRAP2 NCALD NDRG2 NELL1 NKIRAS1 NRXN1 PFKM PNKD PRKCB PTK2B RAB11FIP4 RBFOX1 RTN1 RTN3 RTN4 SCN4B SLC12A5 SLC32A1 SLC9A6 SNAP25 SRPK2 TMEM268 WASF1 ZBTB20 ZNF385B
Column: 42003_2018_277_MOESM7_ESM.xlsx-ASD_Bioset_7-GSE28521
Caption: Supplementary Data 5

Genes (47): ADGRG1 AGO2 ANGPTL4 ASCC2 CARHSP1 CDKN1A CITED2 CLIC1 COL4A1 CPNE3 CUX1 EMP1 EMP3 FGFRL1 GADD45G HIPK2 HMG20B HSF2 HSPB1 INPP5A ITGB1 JADE1 MAP2K3 MAPKAPK3 MAPRE1 MCL1 MSI2 NIBAN2 PAPOLA PLIN2 PLOD1 PLOD2 PRC1 PTBP1 SHC1 SLC39A1 STK40 SYNCRIP TAGLN2 TGM2 TIMP1 TM4SF1 TNFRSF1A TNPO1 VIM WLS ZFP36L1
Column: 42003_2018_277_MOESM7_ESM.xlsx-ASD_Bioset_7-Unnamed_6
Caption: Supplementary Data 5

Genes (50): ABCC8 ALCAM ANKRD6 ATP1A1 ATP1B1 BCAN CALY CAMK2B CAMK2G CCDC28B CDS1 CORO7 CPLX1 CPLX2 DBI DLK2 DNM1 ELOVL4 ETFRF1 EXTL1 FAAH FAIM2 FAM81A FGF9 GABRG2 GLS2 GRINA ICA1 IGFBP5 KCNAB1 LIN7B LRRC49 MAGEE1 NCALD NDRG2 NEFL PKD1 PNKD PTK2B RAB11FIP4 RAB26 RBFOX1 SCN4B SLC22A17 SNCB ST3GAL5 SYT17 TMEM268 TMEM38A ZNF385B
Column: 42003_2018_277_MOESM7_ESM.xlsx-ASD_Bioset_8-GSE28521
Caption: Supplementary Data 5

Genes (48): ANGPTL4 ARID4B BBX CARHSP1 CBFB CDKN1A CLIC1 CPNE3 CREB1 EMP1 EMP3 FHL2 FOXO4 GADD45G GMNN HSPB1 JADE1 LBH LIMK1 MAP3K20 MAPRE1 MCL1 MSI2 NEU1 NFE2L2 NIBAN2 NUDT5 PARP4 PKM PLIN2 PLOD1 PRC1 RHBDL3 SERP1 SLC39A1 SLC7A8 SMARCA5 STAG2 SUPT16H TAGLN2 TGM2 TNFRSF1A TSPO VCAN WDR41 WLS ZFP36L1 ZNF521
Column: 42003_2018_277_MOESM7_ESM.xlsx-ASD_Bioset_8-Unnamed_6
Caption: Supplementary Data 5

Genes (105): ABHD12 ABHD6 ABHD8 ACOT7 ADAP1 ADD3 ADHFE1 AGAP3 ALDOC ANKRD13D ARGLU1 ARHGEF28 ARPC2 ASIC2 B9D1 BEX1 BID C1QTNF4 CALB1 CALM2 CALM3 CAMK2A CCDC191 CCDC28B CCDC30 CDS1 CLTA CORO7 CRTAC1 CSAD CTXN1 DBI DCDC2 DGAT2 DNAH2 DOCK9 DPF1 DRC11 DSEL DTNB EPHA4 FAIM2 FGF13 FKTN FN3K FTH1 FXYD7 GALNT14 GUK1 HPCAL4 IBTK IGFBP5 ITPA JPH3 LARP6 LENG8 LIMCH1 LIN7B LMO3 MAP7 MGST3 MMP24 MRPL48 NCAM1 NDUFA12 NDUFB9 NKIRAS1 NPTX1 NRSN2 PCDH20 PLXNA2 PLXNC1 PRRT1 RAB3A RALGPS2 RBM24 RERG RETREG1 RNF207 ROGDI SCG5 SEMA6B SEZ6L2 SHANK2 SLC15A2 SLC22A17 SLC35F2 SLC4A4 SLC6A1 SMIM29 SNRPN SPOCK2 STMN2 STMN3 SYT4 TGFB2 TMEM59L TMSB4X TRAF3 TRERF1 TSLIG3C TTLL3 TUBB2A WSB1 YWHAE
Column: 42003_2018_277_MOESM5_ESM.xlsx-ALS_Bioset_1-GSE54409
Caption: Supplementary Data 3

Genes (133): ADAMTS9 AFDN AFF3 AGO2 ANP32E ARHGAP11A ASF1A ATP11B BAZ2A BBX CALD1 CAPG CARHSP1 CBLN1 CDC34 CDK1 CDK12 CEP97 CERK CGGBP1 CLIC1 COL5A2 CTSK CUEDC2 CXXC5 DDX17 DDX39A DOT1L DUSP11 EIF2B2 EMP1 EMP2 ENAH ENO1 ENY2 FN1 FZD3 FZD6 GADD45G GCFC2 HIPK2 INPP5A IQGAP1 IQGAP3 JADE1 KATNAL1 KCNN1 KDM5A KIF18A KIF23 KIF5B LBH LGALS1 LIMS1 LMAN1 LOX MAP3K20 MDM2 MSI2 MTAP MTHFD2 NAA50 NES NKAIN1 NOTCH1 NUF2 PAN3 PARD6B PARP4 PATJ PATL1 PDCD4 PDK3 PDLIM5 PDS5A PIDD1 PIGM PKM PLOD2 POLB PPP1R18 PPP4R3A PRC1 PREB PRKD3 PRKDC PRP4K PRSS23 PSMA3 PSMD8 PTPN21 RAVER2 RBMS2 RBP1 RBX1 RHBDL3 RHOBTB3 RIF1 RNASEH2A ROCK2 RPS6KA1 RPS6KA3 SDC1 SESN3 SGPL1 SHROOM3 SMAD4 SMC5 SNRPB SP1 SPINDOC SREK1 STC2 SUPT4H1 TACC3 TIGD5 TMEM14C TNFRSF12A TOR1AIP2 TPBG TRIM33 UBE2T USO1 USP28 VEZF1 WDFY2 WWC3 XPO1 XRN1 XTBD1 ZFP36L1 ZFP36L2 ZNF585A
Column: 42003_2018_277_MOESM5_ESM.xlsx-ALS_Bioset_1-Unnamed_6
Caption: Supplementary Data 3

Genes (64): ADGRB2 ANKRD6 APOE ASIC2 ATP1A2 C1orf216 CACNA1A CAMKV CLMP CNR1 CPEB1 DBI DOCK10 DSEL EFNB3 GAS7 GBE1 GNAL GPD2 GPR37 GPRASP1 IGFBP5 ITM2C ITPA KALRN KIFC2 LGI4 LIMCH1 LMO3 LMO7 NCALD NCAM2 NPTN NRGN NRSN2 OLFM1 PAQR6 PCSK5 PITPNM1 PLEKHB1 PLPPR4 PLXNA2 PPP1R14C PRKCB RALYL RTN1 SCG5 SLC24A3 SLC32A1 SLCO1A2 SMARCA2 SNCA SNCB SORL1 SPOCK2 SYBU SYT4 SYT6 TGFB2 TMEM132E TNIK TNR TSPAN7 UNC5C
Column: 42003_2018_277_MOESM5_ESM.xlsx-ALS_Bioset_2-GSE95089
Caption: Supplementary Data 3

Genes (90): ACTN4 ADAMTS1 ARHGAP11A AXL BBX BGN BLM BLOC1S6 CALD1 CCNF CDH23 CDK1 CDKN1A CIT COL18A1 COL4A1 COL4A2 COL5A2 CTSK CXXC5 DGKB DYSF EHD2 EMP1 ENTPD1 EPB41 EPHA7 FHL2 FKBP10 FLNA FLNC FN1 FRMD6 FXYD5 GADD45A GLCCI1 HEXB HSPB1 IQGAP1 IQGAP3 ITGA1 KCNK10 KIF20A KIF23 KLF10 LAMB2 LGALS1 LOX LOXL1 MAMDC2 MCL1 MCM2 MYBL2 MYOF PBX3 PDLIM5 PKM PLOD2 PMEPA1 POLG PPP4R1 PRC1 PRSS23 RPS6KA3 RRAS SDC4 SEC24D SESN3 SLC1A5 SLC7A6 SNRPB SNX2 STC2 SULF2 TACC3 TARS1 TGM2 TLN1 TM4SF1 TNS1 TPBG TSPO TUBB6 UBE2Q2 UNC45A VASP VCAN VCL WWC3 ZFP36L2
Column: 42003_2018_277_MOESM5_ESM.xlsx-ALS_Bioset_2-Unnamed_6
Caption: Supplementary Data 3

Genes (103): AGAP3 AKAP7 ALDOC ANO3 APOE ARHGAP20 ATP1B2 C1QTNF4 CALM2 CALM3 CAMKV DEGS1 DOK6 DSEL DTNB EGFR EPB41L3 EPHA4 ETV1 FMNL1 GABBR1 GALNT14 GDAP1 GLS GLS2 GPM6A GPM6B GPR176 GPRASP1 GRB14 GRM3 GSTM1 GUCY1B1 GUK1 HPCAL4 IGFBP5 KCNN2 KIFAP3 LENG8 LIMCH1 LMO3 MAL2 MAP1A MAP4 MAP7 MAST1 MDGA2 MEF2C MLC1 MMP24 MTSS1 NCALD NCAM1 NEFL NELL1 NPTX1 NRGN NRXN1 NTRK2 PAQR6 PIP5K1B PLXNA2 PON2 PPP1R13B PPP1R14C PRKCB PRODH PTPRD RAB26 RASA3 RBM24 REV3L RNF19A S100B SCG3 SEMA4D SEMA6B SEMA6D SEZ6L2 SHANK2 SHTN1 SLC1A3 SLC4A4 SMTN SNCA SORL1 SPARCL1 ST3GAL5 STMN2 TACC2 TGFB2 TMSB4X TNIK TRAF3 TRIL TRIM14 TUBB2A UNC5C VGLL4 WSB2 YWHAE ZBTB20 ZDHHC23
Column: 42003_2018_277_MOESM5_ESM.xlsx-ALS_Bioset_3-GSE87273
Caption: Supplementary Data 3

Genes (155): ADAMTS9 ADGRG1 AFF3 AKAP12 ALDH16A1 ALG8 ALKBH5 ARHGAP11A ARHGEF40 ASCC3 BAZ1A BBX BGN BMP1 CA12 CALD1 CAV1 CBFB CBX1 CCND1 CCNG2 CDC34 CDK1 CDKN1A CDV3 CERK CGGBP1 CKAP4 CNOT6 COL4A1 COL4A2 COL5A2 COPZ1 CPSF2 CPXM2 CTSC CXXC5 DNMT3B EDNRA ELAVL1 ELK3 ELL2 ENTPD1 ENY2 EPHA7 FANCA FGFRL1 FLNC FN1 FRMD6 FZD3 GADD45A GCNT2 GLCCI1 GNG11 HDLBP HES1 HIPK2 ID4 IER2 IFITM1 IL13RA1 IQGAP1 ITGA1 ITGB1 JADE1 KDM5A KDM6B KIF20A KIF5B KLF6 KLHL24 LAMA4 LBH LGALS1 LHFPL6 LIX1L LLGL1 LMNA LPAR6 LRRC41 LTBR MAMDC2 MAPKAPK2 MAPRE1 MCM5 MDFI MDM2 MLEC MTHFD2 MYH10 MYO9B NCAPD2 NEDD9 NES NOTCH1 PABPC4 PARVA PATJ PBX3 PCBP4 PDCD4 PDK3 PDLIM1 PDLIM5 PHF2 PHF8 PMEPA1 PPP1R18 PRC1 PROS1 PRSS23 PTPRF RBM15B RBP1 RBPJ REEP4 RHOBTB3 RIF1 RPS6KA3 SERP1 SESN3 SKIDA1 SLC1A5 SLC20A1 SLC2A1 SLC39A14 SLC3A2 SLC7A3 SLC7A5 SMAD4 SOX11 SRSF4 STC2 SULF2 TACC3 TARS1 TES TIPARP TLN1 TM4SF1 TMA16 TNS1 TUBB6 UBE2H VCL VEZF1 VIM WIPI1 WLS XRN1 ZFP36L1 ZFP36L2 ZNF423 ZNF521
Column: 42003_2018_277_MOESM5_ESM.xlsx-ALS_Bioset_3-Unnamed_6
Caption: Supplementary Data 3

Genes (73): ABHD6 ABLIM3 ADGRB2 ADGRB3 ALCAM ANKDD1A ARGLU1 ARHGAP20 ARHGEF3 ATP1A1 BBS1 BCAN BID CDS1 CHN1 CLTA CPLX1 CRYM CSAD EGFR EIF4E3 EWSR1 FAM110B FAM168A FMNL1 FN3K FRY GDA GLS GPLD1 GPM6B GRINA GRM1 GRM3 GRM4 IGFBP5 ITPR1 KCNH4 KCNIP2 KIFC3 KIZ LARP6 LRFN5 LRRC23 MAPT MYCBP2 NCDN NMRK1 NT5E PCDH20 PCLO PFKM PHYHIP PLXNC1 PRNP PTPRD RAPGEF5 RBM5 RERG REV3L RTN3 RUNX1T1 RYR2 SERINC1 SLC15A2 SLC4A4 SMIM29 STIM2 THRA TMEM127 TRIL TRIM14 VAMP2
Column: 42003_2018_277_MOESM5_ESM.xlsx-ALS_Bioset_4-GSE87385
Caption: Supplementary Data 3

Genes (99): AAAS ADGRG1 AKAP12 BAZ1A BLM BUB3 C14orf93 C1S CAV1 CCDC22 CCNG2 CDC34 CDC5L CDH23 CDK12 CDV3 CHMP1B CKAP4 COQ8B CTNND1 E2F5 E2F8 EHD4 ERRFI1 FAF2 FANCA FBXO21 FNTB FOXK2 FRMD6 GDAP2 GINS3 GMFG GTPBP2 HIPK2 ITGB3BP KCTD5 KDM5A KDM6B KLF10 KLF6 LRRC75A MAPKAPK2 MAPRE1 MCL1 MDFIC MTAP MTHFD2 MYBL2 MYH10 NAA50 NOTCH1 NUF2 NUP214 ORMDL2 PAN3 PCGF2 PDLIM5 POLR2A PPHLN1 PRC1 PRP4K PSME4 PTPN21 RAB34 RAB3GAP2 RAD18 RASGRP1 RBMS2 RIOK3 RNF114 SCARB2 SGPL1 SLC39A6 SLC3A2 SNRPB SOX11 SP1 SPDL1 SRSF4 STT3B SUPT4H1 TAF5 TAF6L TCOF1 TFDP2 TINF2 TNPO1 TOX4 TRMT10A UBE2H UCK2 VRK1 VWF WIPI1 XBP1 YME1L1 ZNF410 ZNF521
Column: 42003_2018_277_MOESM5_ESM.xlsx-ALS_Bioset_4-Unnamed_6
Caption: Supplementary Data 3

Genes (5): EGFR ETV1 EXTL1 NRXN1 SNAP25
Column: 42003_2018_277_MOESM5_ESM.xlsx-ALS_Bioset_5-GSE87385
Caption: Supplementary Data 3

Genes (58): ADD3 AGAP3 AKIP1 ALCAM ALDH1L1 ANKDD1A APOE ARHGEF28 ASAH1 ATP1A2 ATP2A2 CAMKK2 CLASP2 CLCN4 CTXN1 DEGS1 DYNC1I1 DZIP1 EPB41L3 FTH1 GJB6 GPR155 GPRASP1 GRAMD1C IDUA ITGB4 ITM2C KIFC2 KIZ LMO3 LRRC23 MINK1 MLC1 NAP1L2 NCOA1 NDRG1 NTM NTRK2 PAMR1 PFKFB2 PRODH RASA3 RTN3 SEC14L2 SH3BP5 SLC1A3 SLC35F2 SMARCA2 SPOCK2 SPTSSB STMN2 SYT17 TAMM41 TGFB2 THRA TRIL TSLIG3C WDR47
Column: 42003_2018_277_MOESM5_ESM.xlsx-ALS_Bioset_6-GSE68608
Caption: Supplementary Data 3

Genes (62): ADAMTS9 ANGPTL4 ARHGEF40 CALD1 CAPRIN1 CDKN3 CISD2 CNOT6 COL4A1 COL4A2 CPSF2 CREB1 CTSC EMP2 FLNA GTF3C1 HIPK2 IL13RA1 IPO7 LMAN1 LMNA MAFF MAPKAPK2 MCL1 MKLN1 MTAP MTFP1 PATJ PLAT POLR2A PRP4K PRPF18 PTBP1 PTPRF RAB34 RARG RBM15B RBMS1 RBPJ RYBP SCARB2 SDC4 SESN3 SHC1 SLC2A1 SLC7A6 STK38L STK40 TCF19 TGM2 TIMP1 TM4SF1 TMEM129 TNFRSF1A TNIP1 TNPO1 VCAN VWF WAPL ZBTB44 ZC3H3 ZFP36L2
Column: 42003_2018_277_MOESM5_ESM.xlsx-ALS_Bioset_6-Unnamed_6
Caption: Supplementary Data 3

Genes (58): AGT ANO3 APOE AQP4 ASAH1 ATP1B2 C1orf216 CLASP2 CLCN4 DBI DGAT2 ESYT3 FAM107A FILIP1 FTH1 GABRA5 GAS7 GATM GPR37L1 GRIA1 GRIA2 IGFBP5 ITGB4 ITM2C KALRN KCTD4 MAOB MBP MEF2C MLC1 MTUS2 MYCBP2 NDRG1 NDRG2 NEFL PAQR6 PFKFB2 PI16 PLCD3 PLEKHB1 PLXNC1 PPP1R3C RAB11FIP4 RBM24 RYR2 SHTN1 SLC1A3 SLC6A6 SLC9A6 SLCO1C1 SPEG ST3GAL5 STMN2 TGFB2 TRIL TTLL3 VAMP2 ZBTB20
Column: 42003_2018_277_MOESM5_ESM.xlsx-ALS_Bioset_7-GSE76220
Caption: Supplementary Data 3

Genes (98): ABCA8 ADAMTS1 ANGPT2 ANGPTL4 ARAF AXL BAZ1A BBX BGN C1S CALD1 CARHSP1 CAVIN2 CBFB CCND1 CCNG2 CD93 CITED2 COL4A2 CPXM2 CTPS2 CUX1 DDX17 DUSP11 EFS EHD2 ELK3 EMP2 EPB41 ERG FAXDC2 FHOD1 FLNA FLNC FN1 HBP1 HES1 HIPK2 IFITM1 IL13RA1 IQGAP1 KCNK10 KIAA0040 LAMB2 LHFPL6 LIMD1 LPAR6 MAP3K20 MCL1 MYH10 MYOF NEDD9 NES PARP4 PATJ PDCD4 PDK3 PPP4R2 PRKD3 PROCR PROS1 PRPF38B PRSS23 PSME4 PTBP1 PTPRF PXN RAB27A RAB34 RAI14 RBP1 RHOBTB3 SCARB2 SERP1 SERPING1 SLC1A5 SLC2A1 SLC39A1 SLC7A8 SNRPB SP1 SREK1IP1 SULF2 THBD TIPARP TM4SF1 TNFRSF1A TNS1 TWSG1 UCK2 UTP15 VASP VCAN VEZF1 VIM WWC3 ZFP36L1 ZFP36L2
Column: 42003_2018_277_MOESM5_ESM.xlsx-ALS_Bioset_7-Unnamed_6
Caption: Supplementary Data 3

Genes (75): ADD3 ADORA1 AGAP3 ALDH1L1 ARHGEF28 ARL3 ARPC2 ATP1A2 ATP2A2 ATP2B3 ATP6AP1 B9D1 CALM1 CALM3 CALY CAMK2G CARMIL1 CIPC COPS7A CXCL14 EGFR ETV1 FAAH GABBR1 GALNT18 GEMIN8 GPATCH4 ICA1 ITFG1 ITGB4 ITPA KIF16B KIFC2 KIZ LRRC23 MAP4 MAP7 MBP MTUS2 NCOA1 NDRG1 NDUFB9 NMB NRSN2 NT5E NTRK2 PDIA6 PITPNM2 PLAAT3 PLEKHB1 PLPPR4 PNKD PON2 RALGPS2 RBM5 RIOX2 RNF207 S100B SERINC1 SIN3B SLC6A1 SNRPN SORL1 SPARCL1 SRPK2 SULT1A1 TGFA THRA TNIK TNR TRERF1 TRPC1 VGLL4 WSB1 ZDHHC23
Column: 42003_2018_277_MOESM5_ESM.xlsx-ALS_Bioset_8-GSE19332
Caption: Supplementary Data 3

Genes (142): ABL1 ADAMTS1 ADGRG1 ALDH18A1 ANGPT2 ARMC1 ASAP1 ASCC2 ASL ATP11B BLOC1S6 CAD CALD1 CDKN3 CEP97 CHMP1B CNOT6 COL4A1 COL5A2 CREB1 CUEDC2 CXXC5 DDX39A DNASE1L1 ECI2 EDNRA EHD4 EMP2 ENTPD1 ERCC1 ERG FHL1 FLNA FRMD5 FXYD5 GCFC2 GDAP2 GEMIN5 GINS1 GMPPB GMPS H2AX HDLBP HIPK2 HMG20B IPO5 IQGAP1 ITFG2 KIF22 KLC4 KLF13 KLF6 LAMB2 LLGL1 LMAN1 LMNA LRRC41 LRRFIP1 LRRFIP2 MAP3K20 MDFIC METAP2 MLEC MSI2 MTAP NFKB1 ORMDL2 OTULINL PABPC4 PAPOLA PARP4 PBDC1 PDCD4 PIH1D1 PLAT PLOD1 PMEPA1 POGK POLR2A PPHLN1 PPM1A PPP4R1 PRKDC PROCR PSIP1 PSME1 PTBP1 PUM2 RAB34 RAB3GAP2 RARG RBM4 RBM47 RBMS1 RBMS2 REEP4 RHOBTB3 RIF1 RLIM RNF40 RPS6KA1 RRAS RWDD4 RYBP SERINC2 SGPL1 SLC20A1 SLC25A37 SLC3A2 SMAD1 SMC5 SMC6 SNRPB SNX1 SRSF4 SULF2 SYNCRIP TAGLN2 TFDP2 TGFB1I1 TGM2 TINF2 TNIP2 TP53 TRMT10A TSPO TTYH1 UBE2H UBE2T UBTD2 UCK2 USO1 VIM VIRMA VRK1 VWF WIPI1 XBP1 XPO1 XRCC5 XRN1 ZYX
Column: 42003_2018_277_MOESM5_ESM.xlsx-ALS_Bioset_8-Unnamed_6
Caption: Supplementary Data 3

Genes (160): ABCA2 ABHD12 ACAT1 ACOT4 ACSL1 ADAM11 ADD3 AGAP3 AKAP7 ALDOC ANKDD1A ANKRD13D APC2 APOE ARL3 ASAH1 ATP1A1 ATP1B1 ATP2A2 ATP2B3 B3GALNT1 B9D1 BEND6 BEX1 BID CALM3 CALY CAMK2B CAMTA2 CARTPT CHN1 CLASP2 CLMP CLSTN1 CNDP2 CNR1 CPLX1 CPLX2 CPNE8 CRYZL1 CSAD CXCL14 DAPK1 DBI DCLK1 DLK2 DNAH2 DOCK10 DPF1 DRC11 DSEL DZIP1 ECE2 EFNB3 EIF4E3 ENOPH1 ETFRF1 FGF13 FILIP1 FKTN FRA10AC1 FXYD6 FXYD7 GABBR1 GAS7 GBE1 GDAP1 GNAL GPM6B GRIA4 GRINA GRM4 GSTM1 HPCA ICAM5 IDUA IGFBP5 ITGB4 ITPA ITSN2 JPH3 KALRN KCNH4 KCNIP2 KCNN2 KIFAP3 LARP6 LGALS8 LMO7 LRRC23 MATK MBP MGST3 MMP24 MTSS1 MYCBP2 NAAA NCALD NCAM1 NCOA1 NDUFA12 NELL1 NKIRAS1 NMRK1 NPHP1 NR3C2 PAMR1 PAQR6 PCDH20 PDIA6 PIK3IP1 PITPNM1 PKD1 PKIB PLPPR4 PON2 PPP1R26 PRNP RALGPS2 RAP1GAP2 RASA3 RETREG1 RNF19A ROGDI RRAGB RSPH10B RUNX1T1 SCAF1 SCN2A SCN3B SCN8A SEMA4D SEMA6B SETD3 SFXN5 SH3BGR SHANK2 SIN3B SLC22A3 SLC25A23 SLC32A1 SLC35F2 SLC4A3 SLC9A6 SNCA SNRPN SSTR2 SULT1A1 SYT6 TACC2 TEX2 TGFB2 TMCC3 TNIK TRERF1 TRIL TRIM14 TRPC1 TUBB2A WDSUB1
Column: 42003_2018_277_MOESM6_ESM.xlsx-ALZ_Bioset_1-GSE42492
Caption: Supplementary Data 4

Genes (247): AAAS ACTN4 ALAS2 ALDH16A1 ALDH18A1 ALKBH5 ANGPTL4 ARHGAP11A ARID4B ARL6IP5 ASCC3 ASF1A AXL BCL10 BGN BLM BRIX1 BUB3 BZW1 C14orf93 C3orf38 CAD CAPRIN1 CAVIN2 CBFB CBLL1 CCL2 CDCA7 CDK1 CDKN1A CDKN2C CDKN3 CDT1 CENPK CEP85 CGGBP1 CHMP1B CHST10 CNOT11 COL5A2 COPZ1 CPNE3 CRB3 CREB1 CTPS2 CTSC CUEDC2 CUX1 DAPK3 DDX17 DDX39A DHX38 DNASE1L1 DNMT3B DRG2 DYRK3 E2F5 EAPP ECI2 EDNRA ELAVL1 ELK3 ELMOD2 EMP3 ENTPD1 EPRS1 ERCC1 EXOC5 EZH2 FAF2 FAM53C FANCA FBXO10 FBXO21 FEN1 FGFRL1 FHL1 FHOD1 FKBP5 FLNA FN1 FOXO4 FRMD6 FXYD5 FZD3 GCNT2 GLCCI1 GMFG GTF3C1 GTPBP2 HILPDA HSF2 INIP INPP5A INTS11 IPO7 ITGB1 IWS1 JADE1 KATNAL1 KDM1A KIF23 KIF5B KLF10 L3MBTL3 LAMB2 LBH LIMK1 LIMS1 LMAN1 LPAR6 LRRC75A LRRFIP1 MAD2L1BP MAD2L2 MAMDC2 MAP2K3 MAPK6 MAPKAP1 MAPKAPK3 MCL1 MCM2 MCM5 MCM7 MDFIC MDM2 MRPL44 MRPL51 MTFP1 NEDD9 NES NEU1 NFKB2 NFKBIB NSMCE1 NSMCE2 NSMCE4A NUF2 NUP155 NUP214 NXPH4 ORC3 PAN3 PARD6B PBX3 PCBP4 PCNA PDCL PDLIM5 PDS5A PHF2 PIDD1 PKM PLAT PLIN2 PLOD2 PMEPA1 POLB PPHLN1 PPM1A PPP4R1 PRKD2 PRKDC PRP4K PRSS23 PSME4 PXN RARG RBM15B RBM38 RBM4 RBMS1 RBMS2 RBPJ RBX1 REEP4 RHOBTB3 RIOK3 RNF114 RNF40 RPS6KA3 RRAS RYBP SAXO6 SCARB2 SDC4 SERPING1 SHB SHC1 SLC1A5 SLC39A14 SLC39A6 SLC3A2 SLC7A3 SLC7A6 SLC7A8 SMAD4 SOX11 SPDL1 SRSF4 STAG2 STK38L STT3B TACC3 TAF6L TCOF1 TES TGFB1I1 TIMP1 TINF2 TMEM129 TMEM14C TMEM170A TNIP2 TNPO1 TOR1AIP2 TSPO TTC9C TWSG1 TYMS UBE2D3 UBE2G1 UBE2H UBTD2 UNC45A URB2 USO1 USP28 UTP15 VAMP5 VEZF1 VIM VIRMA VWF WDR41 XBP1 XRCC5 XTBD1 YME1L1 ZFAND3 ZFP36L2 ZFR ZNF423 ZNF521 ZNF646 ZW10 ZYX
Column: 42003_2018_277_MOESM6_ESM.xlsx-ALZ_Bioset_1-Unnamed_6
Caption: Supplementary Data 4

Genes (72): ADCY8 ADHFE1 AKAP5 ANKDD1A APOE ATP1B1 ATP6AP1 BMERB1 CACNA1A CALM1 CALM3 CAMK4 CAMKK2 CAMKV CHRM3 CLCN4 CPEB1 CPLX1 CPNE8 CRYZL1 DBI DYNC1I1 ECE2 EGFR EWSR1 FABP3 FGF13 GDA GNAL GRB14 ITSN2 KCNN2 LARP6 LRRC23 MAP7 MINK1 NAP1L2 NCOA1 NPY1R NPY5R NRXN1 OLFM1 PDIA6 PGBD5 PGM2L1 PLAAT3 PRNP RAB11FIP4 RETREG1 RNF207 RTN1 RUNX1T1 SCG5 SCN8A SH3BGR SH3BP5 SIN3B SLC1A3 SLC22A17 SLC25A23 SLC6A6 SLCO1A2 SNCA SORL1 SPARCL1 SYNPR TEX2 TGFA TLCD1 TPST2 TRIM14 WSB1
Column: 42003_2018_277_MOESM6_ESM.xlsx-ALZ_Bioset_2-GSE28379
Caption: Supplementary Data 4

Genes (100): ADGRG1 ALDH18A1 ASAP1 ASF1A CALD1 CBFB CCNF CDKN3 CDV3 CHST10 COL4A2 CPSF2 CRB3 CREB1 CTNND1 CTSC DNMT3A E2F5 ENAH ENY2 EPB41 FAXDC2 FEN1 FHL1 FHOD1 FLNC FNTB FRMD5 FZD8 GALNT2 GEMIN5 GLMP GMPPB GMPS GTF3C1 HMG20B HMGCL INTS11 IPO5 IPO7 KDM1A KDM6B KIAA0040 LIMD1 LRRFIP1 MAD2L1 MAPKAP1 MAPKAPK3 MAPRE1 MCM2 MCM5 MDM2 MKLN1 MTAP MTHFD2 MYD88 MYO9B NAA15 NEDD9 NIBAN2 NSMCE4A PBX3 PDLIM5 PLOD1 PMEPA1 PRKD2 PSMD5 PSMD6 PTBP1 RBM15B RBM47 RBMS2 RNF114 RYBP SDC1 SERP1 SERPING1 SF3A1 SHROOM3 SNX1 SRSF4 STC2 SUPT4H1 SYNCRIP TAF1 TES THG1L TNPO1 TNS1 TTC9C TTF2 UBE2H UBE2T UCK2 UNC45A USO1 VASP WIPI1 WWC3 ZC3H3
Column: 42003_2018_277_MOESM6_ESM.xlsx-ALZ_Bioset_2-Unnamed_6
Caption: Supplementary Data 4

Genes (51): ABHD12 ACSL1 ANKRD6 ARHGAP20 ATP1A1 ATP1B2 CAMK2B CAMK2G CARTPT CHN1 CLTA CPLX1 CPNE8 CRTAC1 CRYZL1 DEGS1 DLK2 DOCK10 FGF13 FMNL1 GDAP1 GLS GLS2 GRM4 IGFBP5 KCNN2 KCTD1 KIFC2 LMO3 LNX1 MBP MGAT5B NR3C2 PLPPR4 PLXNA3 PTPRD RAB26 RAB27B RALYL RETREG1 RIMKLA RTN1 SCG5 SEZ6L2 SIN3B SMTN SNRPN SPARCL1 SPOCK2 TMSB4X WDR47
Column: 42003_2018_277_MOESM6_ESM.xlsx-ALZ_Bioset_3-GSE34879
Caption: Supplementary Data 4

Genes (54): ADAMTS9 AFF3 ANKS1A AXL BGN C1S CCDC22 CDH23 CDV3 COL18A1 COL4A1 CSNK2A2 CTSC DGKB EAPP ECI2 EDNRA FLNC GMPPB HS2ST1 JADE1 KIF23 LGALS1 LYAR MAMDC2 MFAP4 MTAP MTFP1 MYOF NAA50 NEDD9 NEU1 OTULINL PARVA PBX3 PCGF2 PDLIM5 RBMS1 RIF1 SLC7A3 SLC7A8 SPINDOC SREK1 STK38L TACC3 TGFB1I1 TSPO TUBB6 TXNRD1 WLS XPO4 ZBTB44 ZDHHC3 ZFP36L2
Column: 42003_2018_277_MOESM6_ESM.xlsx-ALZ_Bioset_3-Unnamed_6
Caption: Supplementary Data 4

Genes (27): ABHD12 ADD3 ADORA1 AGT AQP4 ATP2B3 BRINP2 CORO7 EGFR EPHA5 FAAH FXYD7 GAS7 ICA1 IGFBP5 MAOB NCALD NTRK2 NXPH1 PDIA6 PON2 PPP1R14C RAB26 RNF19A ROGDI TGFA TRPC1
Column: 42003_2018_277_MOESM6_ESM.xlsx-ALZ_Bioset_4-GSE29378
Caption: Supplementary Data 4

Genes (50): ANGPTL4 ASAP1 C1S CALD1 CCL2 CLIC1 CTSZ EMP1 EMP3 FGFRL1 FHL2 FRMD6 GADD45A GADD45G HES1 HILPDA HSPB1 KLF6 LGALS1 LHFPL6 MAP3K20 MCL1 MSI2 NFE2L2 NIBAN2 PLIN2 PLOD2 PPP4R1 PTPRF RHBDL3 SDC4 SERPING1 SHROOM3 SLC39A1 SLC3A2 SLC47A1 STK40 SULF2 TNFRSF12A TNFRSF1A TSPAN6 TSPO TUBB6 VAMP5 VCAN VIM WLS XBP1 ZFP36L1 ZFP36L2
Column: 42003_2018_277_MOESM6_ESM.xlsx-ALZ_Bioset_4-Unnamed_6
Caption: Supplementary Data 4

Genes (8): ELMOD1 FAM110B MYCBP2 PCSK5 RALGPS2 RYR2 SNCA SNRPN
Column: 42003_2018_277_MOESM6_ESM.xlsx-ALZ_Bioset_5-GSE32645
Caption: Supplementary Data 4

Genes (6): COPZ1 CTSC INIP MRPL45 TLN1 ZBTB44
Column: 42003_2018_277_MOESM6_ESM.xlsx-ALZ_Bioset_5-Unnamed_6
Caption: Supplementary Data 4

Genes (71): ABCA2 ABLIM3 ADCY8 ADD3 ARHGEF3 ATP2A2 BID CARTPT CHN1 CHRM3 CNR1 DYNC1I1 EPHA4 EPHA5 FAM107A FGF13 GABRG2 GATM GLS GNAL GPM6B GPRASP1 GRIA1 GUCY1B1 ITFG1 ITGB4 JPH3 KALRN KCNAB1 KCNJ6 LARGE1 LGALS8 LIMCH1 MAP4 MAST1 MLC1 NDRG2 NELL1 NRXN1 NRXN2 OXCT1 P4HTM PCSK5 PIP5K1B PLEKHB1 PLXNC1 RBFOX1 RBP4 RNF19A RTN1 SCG5 SCN2A SCN3B SEC14L2 SERPINI1 SHTN1 SLC48A1 SNAP25 SNCA SOD1 ST3GAL5 SUB1 SULT1A1 TACC2 TCEAL1 TRIM14 TTLL3 VGLL4 WASF1 WDR47 WSB1
Column: 42003_2018_277_MOESM6_ESM.xlsx-ALZ_Bioset_6-GSE1297
Caption: Supplementary Data 4

Genes (80): ABL1 ACTN4 ADGRG1 ANP32E ARHGEF40 ASCC2 BAZ2A BBX BGN CDKN2C CITED2 COL4A1 COL4A2 COL5A2 CRNKL1 CTDSP1 EHD2 EMD ERG FLNC FOXO4 GNG11 HIPK2 HMG20B ID4 JADE1 KCNN1 KLHL24 LAMA4 LAMB2 LIMS1 LMNA LOXL1 LRRFIP1 LRRFIP2 MAP2K3 MAPKAPK3 MDFIC MYH10 NAB1 NEU1 NOTCH1 PCBP4 PDCD4 POLB PRPF18 PSMA3 PSMD8 PTBP1 PTPRF RAB3GAP2 RAD54L2 RBM4 RBPJ RHOBTB3 RPS6KA1 RRP1B SDC4 SERPING1 SGPL1 SLC47A1 SLC7A5 SMC5 SMG6 SOX11 STAG2 SUPT4H1 TAF5 TGFB1I1 THBD TLN1 TNIP1 TNPO1 TNS1 TP53 USO1 VCAN VEZF1 WAPL ZNF410
Column: 42003_2018_277_MOESM6_ESM.xlsx-ALZ_Bioset_6-Unnamed_6
Caption: Supplementary Data 4

Paper: PMC6342824 (part 3 of 4)
